Paper: PMC5008384
Source: Rummagene, which extracts columns of genes from supplementary tables. Genes are given as human symbols even where the study used another organism, and not in the table's order.

Column: oncotarget-07-22590-s003.xls-Sheet1-TSA-treated_control_vs_TSA-treated_APE1_siRNA
Caption: up- or down-regulation of 732 unique genes (fold change ≥ 1.25; genes list in **Supplementary Table 2**)
Genes (724): UBR5, DNAJC7, DENND11, UBE2D4, TEX261, FBXO22, TLE1, MOB1B, SLC2A13, CARD19, ATMIN, ERN1, E2F8, MCTP1, BTN3A3, FSTL5, KMT5A, PRKCH, DHFR2, CREB1, PDE4D, ERMP1, MPRIP, PRKAR2A, GUF1, PNMA2, IDS, DAAM1, CASP3, WDFY2, ATF6, MLLT3, SPIN3, PIK3CB, SLC16A9, PLEKHH2, CDC42SE2, TULP3, YWHAZ, PCGF5, FAM89B, IDE, PSD3, MIDEAS, NRG1, KIAA0232, HPGD, RBM8A, CEBPD, PRDM10, GGCX, SPAG16, DUSP4, ZXDB, RAB5B, UBE2E3, GAPVD1, MOB4, XPO7, GOSR1, SENP6, SLC35A5, DECR2, BIVM, PLS1, EIF3F, OSBPL10, EMC9, CP, MPZL1, TRADD, AMIGO2, DTD1, ZNF622, PTHLH, LONP2, IFIT3, METTL15, SNX13, UBR2, CPM, CENPQ, TIA1, MFHAS1, PDE4B, RALGPS2, GSK3B, UBE2V1, TRIM13, PDGFC, RUNX3, FOSL2, LACTB, TGFB2, BICD1, LCORL, IDH1, BTF3L4, EGR3, SAMD4A, GLIPR1, PSEN1, PRAG1, RFK, CXADR, OTUB2, ABCG1, ZNF652, ZKSCAN1, KCNMA1, OARD1, GTF3C2, KBTBD6, ARSD, DIS3, RNASEL, BZW2, HELLS, MED14, BNIP2, TMEM106B, FIGNL1, PRELID1, GAPDH, SUPT4H1, RBM47, TM4SF1, PIGV, SNTB2, SERTAD2, VPS35, LYPLA2, TUBB, BBOF1, EMB, LIAT1, SNX16, SPTY2D1, IL1R1, ROR1, TMBIM4, ADNP, PAWR, CARD8, MFF, UBE2E2, TMEM218, SYCE1L, ANXA2, OSMR, EPDR1, IL1RAP, RBIS, MLLT6, KLHL28, SYT17, CYBRD1, ELK3, PLEKHA8, VPS53, ELOVL4, PIGA, NR3C1, DYNLT3, MAP3K11, ENTPD5, PHLDA1, MLXIP, MED13L, R3HDM2, CEP43, IRS1, STARD4, SLC9A6, RAB2B, KAT5, NUFIP2, ZNF300, RO60, SLC6A15, FKBP5, CSNK1G3, MCAM, CD24, LEPROT, MRPS15, LETM1, GREM1, APEX1, ZNF778, FBXL20, LTO1, HADH, TRAF6, ZZZ3, ZEB2, TXNIP, CCDC88A, VIPAS39, ABI3BP, PARN, EIF3A, ACP2, G6PC3, ZNF532, ATP8B1, CTTN, TAF9, SNAPC5, MPPE1, C9orf72, ATAD2B, SPART, LIF, EPC2, RASSF8, FOXC1, TNFAIP1, BCL7A, TFPI, SH3BP4, NCDN, HMGN4, RFXANK, OPTN, DIRAS2, PALS1, CDC37L1, PPIL1, BLOC1S6, TMEM201, SCAF11, CASP8, LAMC1, BRWD3, LSM12, TIMP2, EREG, DCP2, DBT, AP1G1, GJA3, PEX5, FXR1, PDCD4, MAP3K13, ARL6, PLAGL1, CMTM1, AHR, ST13, AGO4, SOAT1, MSI2, MBNL1, SLC41A3, TCF12, ASAH1, GET3, DDR1, TRIM69, ZBTB20, DKK1, COL4A6, MID1IP1, WASHC4, HADHB, ELL2, SERPINB1, TUFT1, SERPINB9, SUDS3, PTPN14, ZNF254, SNX3, CEP20, TBL1X, MLLT10, PLAGL2, NUDCD1, STAT3, GOLT1B, MATN3, TNFRSF10D, SLC71A1, NIN, NSL1, BCS1L, SLC35H1, TAB3, PDIK1L, ADRB2, SLC16A4, SPATS2, TOR1AIP2, NR5A2, RASAL2, SLC16A7, SCAI, TM7SF3, ZNF565, TNPO2, PUDP, MAP7D1, PDE7B, DDX60, SLC10A3, HIBADH, ERBIN, ARL2, FYCO1, ISG20L2, PTP4A2, H3C2, CA12, FARP1, CPS1, TBC1D16, TICAM2, AP3M1, ERO1A, RAC1, ABL2, XPNPEP1, SMIM20, MYLK, PRMT2, SNX1, TRMT5, DRAM1, KCTD1, PRDM4, RHNO1, CACNA2D1, SFRP1, IFI35, TSPAN31, HECA, IL6ST, IRS2, ELMOD2, ACSL4, PAIP2, LGALSL, DCBLD2, TOR1A, ARID5B, SLC7A6, PACC1, KIF1C, RTN4IP1, SLC67A2, VPS33A, AXL, ACTR3, UBE3A, SLC3A2, SUCLG2, PSMA5, KLHL15, CARMIL1, FAM168A, GADD45B, COL6A1, SERAC1, SLC25A16, ADAM23, SOCS6, UBE2B, PAPSS2, SREK1, ABHD2, SPG21, MACIR, MRPS22, JADE1, PIK3C3, SNRK, SGCB, LMCD1, ID2, FKBP9, YRDC, TNFAIP6, SNAPC3, LSM11, NDUFV3, DRC8, IPO5, LRRC28, LRPPRC, APH1B, RIOK2, PTPN4, BNIP3L, GPN3, IFI16, USF3, GUCD1, SRP68, GLI3, EPC1, HEATR1, GPBP1L1, ZNF343, FANCL, RABL6, MORF4L1, RECK, PKIA, TKT, ZHX1, KIF3A, GNPNAT1, GMFB, LAMP2, NRAS, SCD, MXD1, WDR41, SNN, TBC1D7, MCUR1, WLS, FAM167A, PRKCQ, CNIH1, RBCK1, SMCO4, FBXL14, AUH, CYB5B, CBR1, EHD2, SMTN, SYNJ1, RBMS1, ZFYVE16, CEP19, GPR160, AOX1, SLC2A3, PIK3CD, DPYSL4, NLN, CCNA2, ENY2, PAK2, LRRC23, SELENOI, AFDN, CASP6, SPC25, GPR155, ATP10D, PLOD3, PHF10, PANK1, ZNF706, CAVIN2, TMEM184B, MAPK1, AFF4, TRAK1, MRRF, TGIF1, SPOUT1, CTTNBP2NL, RBM12, PGM2, CDC14B, RNPC3, CHML, NUP58, F2RL2, NREP, CALD1, GBA2, RIC1, CD44, GALNT1, FRS2, MPHOSPH9, PHLDB2, ZBED11, GINS4, CCDC9B, CLDN12, RGMB, GALE, ALG9, EPB41L5, OCLN, RAP2C, IRAK2, ASXL1, OSBPL1A, SLC18A2, SOWAHC, CLN8, GSTA4, CIAO2A, VDAC1, PDCD7, AGO2, GABRA5, SCAMP1, CEP55, MAFF, HOXB7, PTP4A1, PTK2, KIF1B, MTHFD2L, RDH13, GSAP, FGFR1OP2, TRIM9, ARNT, UBE2V2, AMOTL2, MAPK8, GFPT1, TRIM8, INHBA, MAP3K14, CSNK1G1, SKP2, ARL5B, TPBG, AQP3, KLHL7, IRF2, COL15A1, UBQLN2, HMGA2, SLC30A9, USP10, KPNA1, NAAA, IRF2BP2, H2AC11, DZIP3, BTBD7, RFC4, RAB27A, CD55, ANXA3, YIPF6, ENTPD7, PNO1, SEPTIN6, CENPL, GNAQ, GPRC5B, BUB1, NFATC3, WBP2, LAMP1, FADS1, PDP2, LUZP1, AGPS, SQSTM1, CPOX, FKBP1A, RBPJ, ANKRD46, SERPINB2, TAX1BP1, PRR16, ZNF275, FNIP2, SUGT1, LRP12, CCNE2, SLC38A6, SFXN1, PDGFD, SHISA5, SHISA2, CDK2, RALBP1, CSRNP1, CILK1, TMEM64, GSTCD, TOP2A, WSB2, SF3A3, CHST15, BRWD1, HDGFL3, ARPP19, JKAMP, DUSP5, MTMR9, PIK3C2A, CASZ1, G3BP2, PPARD, BID, KBTBD8, ATP5MG, ZNF548, SET, ARSB, DHX40, CAPRIN1, HLTF, SERINC3, TMEM87A, NHEJ1, TMEM87B, PPP2R1B, C1GALT1, DKK3, TNFSF9, ZNF805, NRIP1, POC1B, ITGA2, ATP9A, EIF1AX, MOK, DCLK1, ALDH3A2, ZFYVE21, CTBP2, RPL7L1, TTC39B, DDX3Y, KLF7, ABCB10, SLC41A2, PRTFDC1, CENPU, CDC6, STEAP2, MYLIP, TBXAS1, SVIP, RAPH1, EIF5A2, VCAN, SIKE1, RORA, NR2F2, NUDT5, PIBF1, PHF20L1, ELOVL6, INPP4B, TRIM47, SMAD5, LAMTOR1, C18orf54, SNX4, MAP1B, OSTM1, VTI1A, TSEN15, RP2, SMARCA5, EEF2K, DCK, KDM1B, RASA2, CHRAC1, MTF1, ATP6V0A2, IGF1R, TCF3, CADM4, RUNX2, TXLNG, TMEM168, LIFR, LRRC58, TIAM2, DCUN1D1, ZNF70, NCOA7, PHTF1, MICU3, MKNK2, MIEF1, GTF3C3, RIN2, PRKAA2, RBMS2, PPP3CC, AK2, CCSAP, HBP1, USP13, CHM, UACA, MYL12A, UBE2D3, NT5E, ATXN10, ZNF680, NANOS1, VAPA, RHBDD1, SCLT1, ZNF644, SOCS5, ANK2, CXCL2, BAZ1A, PATJ, ENSA, PRKAR1A, HMG20B, C3orf52, MACROH2A1, SLC39A6, KRT20, RABGEF1, DDI2, GNB5, ZCCHC14

Column: oncotarget-07-22590-s002.xls-Sheet1-control_vs_APE1_siRNA
Caption: in APE1-depleted cells compared to control (fold change ≥ 1.25; list of genes in **Supplementary Table 1**)
Genes (730): STAT3, MCUR1, MRRF, PDCD4, TMEM201, CERT1, SCYL2, PTPRR, IL6ST, SIKE1, SPIN3, RFK, SLC35A1, LCOR, RBM8A, SLC7A6, DCUN1D1, TSEN15, MLX, NFKBIZ, SLC25A44, ENY2, RAB27A, APEX1, PUDP, RAD18, TMEM237, MPHOSPH9, NAAA, ZNF23, CCDC88A, SRP68, GSAP, EMP1, KYAT3, CARD19, ADCY3, CNIH1, ARNT, MYLK, SLC35F3, SYNJ1, BBS1, SMCO4, IFIT5, TMEM64, AMOTL2, ASNSD1, GPRC5A, PLEKHA8, TNFRSF10D, IFI35, CARMIL1, CHMP1B, KITLG, FANCL, IFT52, MTMR9, PGM2, AKT2, ABHD2, PDCD7, GREB1, CTSB, TULP3, AGPS, IGF1R, CNOT9, BEAN1, XAB2, C1GALT1, EFNB2, FAM167A, PCGF5, COL15A1, SMAD5, YRDC, MAP3K14, ZNF75A, EBP, RAD51D, ERMP1, JKAMP, SLC10A3, PTK2, ATG5, GREM1, TEX261, VPS33A, SUGT1, SUPT4H1, MSANTD3, RAB30, SLC67A2, PNMA2, PTGES, JMY, LY96, EIF5B, KCNJ2, WWOX, GMFB, LRRC28, SYT11, CTTN, ATP9B, SLC61A1, SUSD2, MXRA7, BTBD9, GAPVD1, CEP43, GPATCH2L, ARL6, CHST15, SECISBP2, SYTL2, TRMU, POPDC1, NDUFV3, CLDN12, DHX40, SOAT1, SERINC3, AP3M1, SUCLG2, GOSR1, DDX3Y, SERTAD2, MYCBP, MXD1, TCF3, MLXIP, CLN8, MYLIP, GNAQ, ARL2, ZHX1, RUFY2, SLC38A9, MICU3, KLHL28, SERPINB1, LCORL, WDR41, YWHAZ, IVNS1ABP, TAF9, FRMD5, LETM1, RBMS2, CHML, ZFYVE21, ATP6V0A2, CYBRD1, RNASEL, IQCK, RBM12, RABGEF1, NCOA7, BLTP3B, SAMD4A, SLC35A5, FGFR1, BBOF1, FKBP1A, SH3KBP1, LMCD1, IL1A, EVI5, CDK2, SF3A3, NIN, MAP7D1, TMEM41B, PHF10, RGS17, H1-10, CPS1, PCTP, TLE6, HKDC1, STRN3, MAF1, TSPAN13, ATRN, CEP41, FUS, FKBP5, CEP55, CARNMT1, PIP4K2C, ICMT, PTHLH, C9orf72, STARD4, PNO1, POLR1D, BID, C1orf21, RNF157, HDGFL3, TMBIM4, DZANK1, MOB1B, CD163L1, FAM168A, SLC9A6, ANKRD28, SFT2D3, MYO5B, TMEM184B, RHNO1, RECK, ZNF614, IL1RAP, KLF13, GFPT1, MAP3K13, SNX3, SKP2, NUDT6, CHD2, RAC1, CSNK1G3, SNN, DKK3, ESYT2, BCL7A, BTF3L4, BCL2L11, SNAPC5, ZNF223, ARL5B, EML4, OSTM1, SPART, FXR1, TGFB2, EIF4EBP1, INHBA, ATF6, PKP2, PLS1, ZBTB21, ZFYVE16, EGR1, CPT1A, RSPH1, ALDH3A2, LARP1B, CPM, IRF2, ELOVL6, POC1B, MORF4L1, GET3, SLC27A2, SNTB2, MTHFD2L, DTD1, ZCCHC24, TNRC6B, OTUB2, MTX3, SHFL, STEAP2, VCL, ARMCX3, IDH1, MIEF1, HECA, ANKRD44, ABHD18, TMEM87B, LIMA1, CXCL8, CPOX, SLC4A4, SORT1, PIERCE1, BDH2, SFXN1, MPRIP, SERPINB9, SLC30A9, ST13, ADRB1, OPTN, RASSF8, HADHB, AKIRIN1, AXIN2, TMEM170A, EIF5A2, PGAP2, SLC35H1, LACTB, SVIP, MBNL2, BATF3, PCM1, AQP3, SOWAHC, SCD, OSBPL1A, TKT, NECTIN2, HS2ST1, BTN3A3, ZNF222, SPAG16, PRKCH, MRPS27, PPP6R3, RBPJ, WSB2, PACC1, TBXAS1, CYB5D1, TBL1X, LUZP1, MCAM, FGFR1OP2, GPCPD1, RAP2C, ADGRB3, KBTBD6, MPPE1, RGMB, YIPF6, AGO4, ERO1A, ITPRIPL2, MAP4K5, VMA22, GABRA5, SLC71A1, XPNPEP1, LAMC1, SPHK2, MAP2K6, TSPAN31, TNFSF9, TANC1, MLLT3, RNPC3, RP2, HMGN4, IMMP1L, NUDCD1, POLR3D, VPS35, RBMS1, SLC41A2, SLC16A7, GRHL1, ANKRD46, BFSP1, RNF144B, G6PC3, PIP4K2A, HMGA2, ELMOD2, AHR, CYP2R1, FAM89B, RPH3A, UBE2B, TMEM135, AKR1C3, BRWD1, EHD2, RAB23, PSENEN, PLCXD2, ALDH1A3, SACK1D, NAV2, CALD1, RO60, SLC39A10, GSTA4, TRAK1, TUBB, DNAAF4, CEP19, MED6, TBC1D7, COMMD10, DRAM1, PCED1B, NUDT5, ABCG1, BCAT2, DENND11, AP3M2, BNIP2, USP53, C18orf21, NUDT4, IFT22, TRIM8, IRAK2, DAAM1, PRKAA2, UPK1A, CARD8, PLOD3, FRS2, LAMP1, FNIP2, CCNA2, SNX13, EMC3, LAMA3, CDC37L1, MNS1, ITGA2, RBIS, TAX1BP1, PDGFD, ATXN10, SMARCA5, RDH10, CREB1, IKZF4, SAT1, SFN, TMEM218, ERN1, PARP14, PPIL1, MRPS22, ABAT, SCPEP1, IFI16, DYNLT3, LEPROT, BTBD7, SNX16, TUFT1, MAML3, PTP4A2, CREB5, ZDHHC11, SLC25A16, PRR14L, PPP3CC, LIN7C, JAG1, ZCCHC14, USP31, PLAGL2, PDIK1L, NUFIP2, RAB5B, DIRAS2, GPR160, VIPAS39, SLC4A7, PSEN1, PRKAR1A, DDI2, DNAJC7, IRX3, SCARA3, NABP1, DLG1, GKAP1, GPRC5B, LIFR, DRC8, SPX, DCK, TAGLN, CYB5B, UBTD2, AK2, BNIP3L, ABLIM3, GLS, FAM177A1, EEF2K, SYCE1L, SELENOI, RTN4IP1, SIPA1L3, TRIM41, ARSJ, RPL7L1, H2AC11, CXCL2, LAMP2, SUDS3, SLC46A3, RUNX3, XPO7, PKIA, THBS1, B4GALNT1, LYPLA2, SLC16A9, ATAD1, ATP9A, ATP10D, AUH, OGA, PLAGL1, PATJ, RAB2B, CCN2, TRADD, PTPN4, RIOK2, RIPOR1, GDAP1, COX5B, LIN28B, PRKCQ, EMC9, DUSP5, CLOCK, MKNK2, MLLT6, VPS26A, HMG20B, KLRC2, ARL13B, UBE4A, GUF1, LRPPRC, ODC1, COL6A1, VDAC1, C2orf69, ASAH1, PABPC1L, EIF3A, GABBR2, TMEM40, TOR1AIP2, IRS2, QKI, ARSB, FOSL1, MAFK, BACE2, ZNF644, TOB1, MIMS2, TFPT, FBXL2, LRRC58, PAPSS2, TRIM9, FOXRED2, RPH3AL, ZNF70, KDELR3, WLS, CDK16, CD24, GOLT1B, CCDC88C, RUSC1, LRRC27, STXBP5, SLC2A3, VTI1A, SLC38A6, NHEJ1, CBR1, SNX1, KIAA0232, SAMD4B, SYT1, TRIM47, SLC41A3, CYP3A5, AOX1, DDHD1, E2F8, CD55, METTL15, AP1G1, IPO5, SGCB, CXADR, LIPH, ARPP19, GAPDH, UBE2D3, NCDN, PIK3CB, DPCD, SPRYD7, TAB3, PIGA, ABCD3, DDAH2, SHANK2, PSD3, CTTNBP2NL, KDM1B, NFE2L3, PRDM4, TMEM168, DNAJC12, ENTPD5, MREG, G3BP2, F11R, CCNG2, SHISA2, BAZ1A, H4C6, TMEM106B, NDUFAF4, CCDC117, FBXL16, BBS12, SNUPN, TNFAIP1, TIMP2, ELK4, DDAH1, DCLK1, CDC20, KLF11, SELENOT, SUV39H2, IDE, DECR2, TRAPPC13, ATP5MG, RALBP1, PRELID1, RBCK1, RAB3B, SAMTOR, HIBADH, PITRM1, HPGD, ISG15, FAM161A, GNPNAT1, FYCO1, KLF7, UBE2C, ACSL4, GDE1, TOP2A, MFF, PLCB4, GALNT1, RASA2, TPGS2, COL4A6, KIF1B, USP54, FKBP9, KAT6A, ZNF652, HLTF, TRIM59, PHTF1, RNF103, PHLDA1, MFAP1, HHIP, KLHL7, ZNF451, TBC1D16, UBE2D4, SRI, ROR1, ZNF226, ATMIN, DYNLT2B, FARP1, ZNF706, AHCTF1, UGT1A1, CDC14B, CPEB3, EIF3F, TXNDC9, CIBAR1, COL4A3, PHKB, ERCC6, ANXA3, CA12, NUP58, TOR1A, PUS7L, UBQLN2, CP, MFHAS1, SNAPC3, ZNHIT6, LAMC2, GTF3C2, GNB4, PTGER4, PAWR, WASHC4, IGF2BP2, PHF20L1, HADH, CHIC1, BICD1, MAP3K11, WDR37, TFPI, EMB, CACNA2D1, GLIPR1, SP110, UBE2E2, BZW2, LRP12, CAVIN2, SLC3A2, TM4SF1, CREM, CHM, PANK1, MAPK1

Column: oncotarget-07-22590-s004.xls-Sheet1-WT_vs_NΔ42_APE1
Caption: NΔ42 expressing cells relative to the WT control ( list of genes shown in **Supplementary Tables 3**)
Genes (2411): NEDD4L, PDZD4, H1-10, GTF2H2, CNN3, SYNCRIP, CSTF3, EFCAB7, HDAC5, SNX33, NUDT5, TMEM258, SLC35A1, CREBZF, FZR1, EIF4EBP1, ENO2, SLC39A8, LARP6, ORAI2, MX2, RTKN, KCTD15, TWSG1, RBFOX2, TECR, CSPG5, RTCA, ADGRL2, PARP12, HDLBP, SMAD9, JUNB, CRIP2, TEX10, SMAD5, RANBP2, MAPRE3, HSD17B11, BEX2, PRRC1, ERAP1, NISCH, PARD6B, PLD3, IFIT3, JMY, WWC1, TSEN2, RNASE4, ZMYM2, GABPB1, P4HTM, GBP1, TRIM62, ASXL1, LLGL2, SYNE2, COL9A3, CFL2, FTH1, CAP2, WRNIP1, VGLL3, AHCYL1, COL4A1, LOC728392, IPMK, CTDSPL2, PRKAB2, KREMEN1, GATAD2B, NRIP1, FAM161A, MXI1, PPIG, PTRHD1, FBXL4, CARD16, GGCX, BTN3A2, TPP1, PTMA, SLC25A23, NUCB1, HK2, DUSP1, H2AJ, TCEA2, LYPLAL1, SOWAHA, YBX1, SYNGAP1, RNF14, DDX3Y, HOMER1, FXR1, RTN2, CISD1, AMIGO2, CARD8, SERPINA1, ARHGEF40, HIGD1A, H2AX, URB2, PIN4, TOMM20, HSPH1, TYK2, PDP1, KPNA2, FNTA, PLD2, SSR3, HPSE, KPNB1, PLD6, GID4, BCL2L11, BCL6, ADAMTS10, DZIP3, DLG4, SLC36A4, COL5A2, SBF2, AIG1, ANO6, FMR1, PPP3CB, ZNF846, DCUN1D5, LPP, DCK, PHF20L1, CREM, PGAP1, TEAD3, DOHH, POLG, GSX1, YY1, CD40, GBP2, ZC3H8, KLF4, PPP4R4, IGSF3, IGFBP7, ATG7, P3H1, TMEM107, TNNT1, NUAK2, NNT, FABP5, RIOK2, POLR3G, DSN1, GORASP2, CCT5, BCAS2, CADM4, PPFIBP2, DIDO1, BTN3A3, CARS1, TMEM267, SIAE, APOL6, RGS20, IKZF2, METTL8, CTSB, RTN3, GRAMD4, ARFGAP3, PWP1, DIPK1A, SPX, HMG20A, KIAA1143, NID2, CDK19, IER5L, CXCL3, PAM, LCMT2, IGF1R, MCM2, CNOT6, FGF2, ANKRD37, EPB41L5, SEC23A, DYNC1I2, SOX9, RNF130, ACAP1, PSMD2, DGAT1, MCEE, ATL3, ZDHHC21, HMGA2, ABCG1, YPEL5, OSBPL7, PGRMC2, ITM2B, LPGAT1, TSEN15, DHTKD1, TSPAN6, NUP58, AKR7A2, NOTCH3, HNRNPR, PSAP, RNF213, SLC16A4, NRP1, RC3H2, MORC3, NDUFAF4, ANG, CMTM4, PDCD5, FGFR1, MGMT, DDX39A, ZBTB5, KBTBD6, STK32C, ADIPOR1, MAT2A, C1QBP, UBE2R2, NUFIP2, SPRY2, C3, SLC2A13, ZNF646, SCAI, CHAC1, ORC5, SERPINE2, ZBTB44, SHOX2, HIBADH, CTU2, CYS1, DUSP23, JPH2, FUT7, GNPTG, RNPC3, APBB1, AFF1, ARHGAP29, CPE, TNS3, ABI3BP, MINDY2, LANCL1, IFI44, MAGED2, DCTN5, SVIP, KIF22, MCFD2, RPP30, GCLM, NID1, MGST2, CCDC117, CRISPLD2, DNAJC22, REEP3, FBXO3, RCOR3, PHF10, JAK1, GPC2, SLC25A46, PHGDH, FPGT, RCN2, RCBTB1, ST3GAL3, FEZ1, MPP4, CDC27, RPS21, EEF1E1, DOCK4, RBMS3, ARID4B, ICAM5, DNALI1, ZFTRAF1, BTBD7, ARMCX3, MAPK3, USP36, TARS1, PDE4DIP, NTN1, MET, ZNF554, CACFD1, LSM12, APOL3, RAD51AP1, MYC, FKBP14, RAC1, OSBPL6, ZNF205, STAMBPL1, FERMT1, LETMD1, NCOA7, TXNDC9, REPS1, HAUS4, KITLG, LRPPRC, SLC66A3, KMT5B, LRP6, ACTR6, PLCB4, VAMP1, SP100, ARID5B, DUSP12, RBM28, NCALD, RAD50, RAB30, SEC24D, CCDC28B, SLFN11, YRDC, DDX60, TTC3, GFM1, REG3A, EIF2AK3, TJP2, NDUFAF7, HIGD2A, HERC6, SPOCK1, FBRS, ESYT2, CNOT4, PBXIP1, CFAP251, TRIB3, KCTD3, EFEMP2, CDC42EP5, PRIM1, NFIB, ERGIC3, IFIT5, PAPSS1, LIN7B, ZNF256, SHMT2, LAMC1, MXD1, ERBB3, CEP44, G3BP1, PFDN5, DLD, PLOD2, PRUNE1, RRS1, PATZ1, DDIT3, NOG, DARS1, DYNLT2B, PCSK9, DPY19L1, FBXL20, RDM1, COL26A1, FAM117B, DFFA, ADRB2, PIM1, ABCD4, SLC25A6, STON1, ERCC1, GPC1, GABPA, ELOVL2, BNIP3L, PTGR2, SMARCC2, SCAPER, ADAMTSL4, MLF1, CCDC186, TPCN1, TMEM255A, HMG20B, RPP40, TIA1, IGBP1, WBP1, IL13RA1, CRYBB2, YES1, SPOCD1, MAP3K6, GDPD3, ZC3HAV1, ALKBH3, USP10, MAST3, FANCL, SSR1, TMEM129, SPTBN4, AKAP13, RRP15, MED13L, WDR19, GALT, ANKRD9, TRAM1, RCAN1, ZNF202, PARVA, TNRC6B, HNRNPM, SGK1, RAB11FIP1, NUCB2, OAS2, PTGFRN, FARP1, ZNF700, AGAP1, CUL5, COPZ1, PPM1A, DOK4, KMT2D, TMEM219, LIX1L, LIFR, CPT1A, DESI1, DAPK1, SPRTN, FOSL1, SNAI2, CD274, EXOG, TP53INP1, KRIT1, UBXN7, GCA, SLC25A1, CHD3, ALG10B, ITGA1, SCAMP1, AUH, LURAP1L, ACKR3, EXO1, STEEP1, FBXO28, DKC1, PMM1, NAA15, LGALS2, FKBP1B, HLA-E, ABHD14B, IFT80, DVL3, PCYOX1, SPTBN1, SLC25A27, CDR2, MATN3, RPL31, NSMAF, ANAPC1, RIC1, NR2F2, GUF1, IQGAP1, MMP1, ZER1, BICRAL, SPRY4, DPY19L4, TM2D3, ELL3, EAPP, WDR43, KRT7, FOXN3, DUSP6, SOX4, SERINC5, RB1, FGF11, NR1H2, AP2B1, PDLIM1, ZNF230, MYL9, SMAD3, PHC3, SYNPO, TGM2, PNRC1, EFNA2, ZMYND10, CTSC, DDX6, IL7R, PER1, RAP1A, NUFIP1, MAP2K3, ATP23, IFI30, ADRM1, PHLDB1, TBX3, NUDT21, GALC, PDCD4, PDE12, DUSP5, ADAMTS1, LRP1, TRIM22, RPL22, CPS1, MYBL1, CORO6, TUB, WDR45, GNB4, ZC3H12C, BSCL2, ANGPTL4, DCUN1D4, IDH3A, DCAF13, SH3GLB2, KLHL24, PAK1IP1, ZNF473, ARHGAP18, EID1, TYMS, NMB, ERAP2, SOD2, CHD1L, AIP, NEK4, SPEG, ALDOC, TMEM9, SOCS7, SFI1, VGLL4, SECISBP2L, TRAPPC6A, RIOX2, PARP2, KNTC1, TCFL5, ABTB3, KDELR1, MARCHF4, NTPCR, PNO1, MAP4, CDC23, SH3KBP1, NCOA5, SGMS2, MAD2L2, SAMD9, SBK1, SPTAN1, ZBTB41, LIMCH1, P3H2, CTPS1, TBX5, DBP, ZNF395, ATP6AP2, COL4A5, SREBF2, CDKN2B, LGALS3, GGT7, TRMT13, NOP53, BAG4, PDK2, DMPK, PPP1R10, TMEM14A, IGFLR1, PCF11, NAA16, R3HDM2, ARL15, KLHDC4, IFT25, PTPRB, NSD2, SLC25A16, ARFGEF3, KBTBD7, TOE1, AMFR, YAE1, C2orf68, PCDHB5, SLC4A8, POLR1B, SYNJ2BP, SRSF6, OSBPL5, ATP1B1, TGFBR1, WASHC4, PER3, DDR1, EFNA1, CD99L2, IL15, TNFAIP1, SNX3, SPTLC2, DHX9, DKK1, TOR1AIP2, JAK3, NAB1, TMF1, GRAMD2B, PIDD1, PDSS1, FCHO1, ZNF177, RALGPS2, PDZK1IP1, SGSM3, ALDH3B1, QKI, EEF1A2, CDCP1, LEPR, EIF5A2, FAM167A, BAX, TSPAN15, ARL6IP6, BCL3, LZTFL1, NCEH1, PDIA5, DDX18, PSMD11, GRTP1, BRD3, NUTF2, LCORL, LSM11, CHD2, BBX, UBLCP1, ARHGEF28, RAPH1, PBX2, LSM5, RGS10, AGAP2, NIFK, AKAP5, GOT1, MYO5A, C1R, TUBB2B, NFATC2IP, DPM3, CDK18, CLN5, EXOSC4, L1CAM, PRMT2, DNAJC18, LRRFIP1, FAM169A, LTA4H, TMEM106B, PTPRG, GMFB, NDRG3, ARMC8, CHST12, EIF2S1, SEMA3A, STAP2, CCDC9B, SRSF3, GMCL1, DNAL4, USP49, PLIN2, GALNT12, PCBP2, ZNF765, COA5, SLC30A1, PSAT1, KLHL5, PDLIM4, CLSTN3, ARF1, SGCE, SMOC1, MRPL47, PHF6, CYP2U1, STX10, HNRNPU, SLC44A1, MEST, SUFU, OSMR, GNL3, EEF2KMT, SSPN, KTN1, FOXO4, TMT1A, COL8A2, ATP7A, PRAF2, EDEM3, PNKD, GCH1, SIK2, RAB4A, SH3RF1, TMSB15A, TRIM4, ATAD2, TXNRD1, SLC2A1, ALG13, IARS1, FJX1, DYNC1H1, NT5E, HCN3, TSC22D1, PIGT, ARHGEF3, LMAN2, CREBRF, SLC50A1, OLFML2A, COL7A1, ECI1, ASMTL, FBLN1, LMNA, CAV2, OGFOD1, IRAK3, LIF, AP1AR, ARHGEF10, TLE2, AGBL5, BMPER, PSPH, FBN1, IFRD1, WDHD1, RAP2B, BLOC1S6, RBM43, DAAM1, RPL17, LAMP2, RPS28, SEC62, VPS13A, HRK, SEC14L1, TMEM256, CYP2W1, TMEM106C, NVL, ZCCHC8, ATG14, PCOLCE, ATG12, HACD2, CBX5, EIF4E3, AZI2, ABCD3, THBD, HSPA9, GSTM3, DLX4, RND1, PTCRA, VSIR, B4GALT6, NCF2, PIAS1, SEPTIN4, WDSUB1, TP53RK, STARD13, CACNA1H, ABCF2, ABCA5, IRF2BP2, MAFF, FSTL1, MRS2, TEP1, WDR3, CNTROB, NUP160, ABCA7, TMEM263, CLK1, ACO1, NTAN1, DNM3, FKRP, PAPPA, ATF6, IFIT2, IDH2, CPD, PAPOLG, TMEFF1, PSME3, CCNE1, FADS1, NHLRC2, ANGEL2, AS3MT, DIP2A, MSMO1, ARRDC4, CYP51A1, DNAJC21, KLHL18, CLDND1, POLR3B, MBD4, TSR1, BOP1, DONSON, STAT2, ZNF367, PAIP1, DSTYK, AARS1, MAPT, MRPL10, RSBN1L, EFNB3, LSM2, SRSF1, MRPL15, RHBDL2, CENPQ, NDUFC1, COQ10A, DDIT4, VASH2, APP, WASF2, MAPKAP1, APOBEC3B, GART, ATP2A1, PHTF2, LETM2, NUSAP1, CDCA2, POLR3E, MORF4L1, TTC39C, FAR1, PLAT, DALRD3, CXCL2, POLR1A, PGK1, TRIM14, NPEPPS, PDHB, SAT1, GID8, KRR1, RPL37A, CORO1C, SMARCD3, ISYNA1, ARL5B, ZNHIT1, TMEM59, BLVRB, BCAR3, SCO2, PRKD3, KLHDC3, KLHDC2, LAMTOR2, SARAF, WDR77, PSMD6, DPYD, FBXW2, NREP, LGALS8, SLCO4A1, NIP7, SDC1, HCFC1R1, SGCB, SARNP, TRIM33, B3GALNT1, GSTK1, RHOV, VWA1, STAG2, N4BP2L1, ESR1, ANTXR2, ZNF91, PSIP1, TUBGCP3, DNAJC6, STK17A, DHDH, SEC31A, RRAS, A4GALT, ABTB1, LPCAT3, ADM, MAML2, PLEKHM3, EIF4B, FUCA1, PDCD2L, OAS3, AGRN, GRN, PGGT1B, BLTP1, F3, TCEA3, WDR36, RPS9, DHFR2, DDX10, SSH1, SMC1A, DIS3, UBD, KRT81, NPTXR, EEF1A1, MATN2, RAB26, PBX1, PRDX2, E2F1, CUEDC2, IQCK, CREB3L4, PSMB9, CD302, HEATR3, CDKN1B, PRICKLE1, MYO5B, ZNF302, PCDHB14, ITPR2, ZNF678, ABCE1, FGD4, WIPF1, PAPOLA, PDGFRB, ABHD5, ADAM33, COPG2, POLR1C, SLC43A3, TMEM123, LMCD1, AMPD3, PTEN, EXOC5, SPRED1, FN1, ORC1, MPHOSPH8, NUDT14, RPL10, SLC16A7, ANAPC5, LSG1, SLC17A5, SAA2, ARSK, TIMM10, COL1A2, SLC38A6, TMEM178A, DST, NANOS1, YPEL1, VANGL1, RAB40C, CXXC5, LAMC2, HAUS2, VEGFA, ATXN1, SESTD1, FAM149B1, DDX19A, PODXL, PAN2, NOP58, GABARAPL1, UNK, CAMLG, VARS1, DDX21, PCMTD1, ENPP2, PON2, CERS6, CDC42EP4, CCDC86, ERFE, DELE1, TSPAN14, PPM1B, LIMS1, ZNF519, PCMTD2, GOLGA2, ELAVL3, GGH, NUP98, RPRD1A, MAN1A2, APPBP2, BTN3A1, IRAK1, DACT1, PLAAT4, FHL1, LAGE3, RSRP1, KLHDC10, FDFT1, WDR90, CIB2, DNASE2, NUDT4, NDUFB11, KLF12, SLC3A2, CCNG2, GPD2, GASK1B, JADE2, CXCL6, CAMTA1, SUN1, BCAT2, MDP1, CDK1, ANXA10, BMERB1, SULF2, MASTL, TNFRSF11A, QTMAN, TK1, ALKBH8, TRERF1, SAA4, GRAMD1C, OXR1, CD47, SF1, GNAS, SERINC3, PABPN1, FUBP1, GAA, APOBEC3C, GIGYF2, RAD21, SLC67A1, CAMK2D, HELLS, STAT3, PDGFC, CFI, ATP2B1, SPARC, TTBK2, EYA2, ZNF226, MAP3K8, HELZ, SELENOI, EHD4, NUP214, SLIT2, TINF2, UTP15, ITPKB, NOC3L, ERP44, GPRC5B, NME7, NXF1, GPALPP1, PLSCR4, NOP2, RAD18, CEBPD, SCD, UTP4, CRAT, CD46, ASPH, ORAI3, IER3, PHLDA1, POLD1, AKIRIN1, CYBRD1, ETFB, HNRNPA1, TFDP2, TRIM37, LAMA4, ARSB, TUBE1, USP31, HSD17B4, LCN2, CCNI, SNTB2, ZFAND2A, DGCR2, ATG5, SLC7A5, EPRS1, CSNK1E, ATM, SKP2, RABGAP1L, MYLK, MYO10, FDXR, GAD1, YPEL3, CENPC, ETS1, CDC50A, JADE1, PHPT1, GLRX2, FOXD1, CEBPG, RIOK1, PEG10, SOAT1, EIF4EBP2, QTRT2, TET1, MTMR11, CCND1, FHOD3, GFRA1, ADARB1, ZNF684, ATP2C1, IMPA2, SORCS2, BTD, MR1, OPN3, TMEM45A, MYL6B, EIF2AK1, CAMK1D, PIGN, YPEL2, SCP2, CORO2B, DCAF7, GLG1, PHIP, MCM6, PMAIP1, KLF5, CPEB4, FAM162A, EDIL3, KPNA4, PFKL, MYEF2, EIF4G1, TAGLN, ZNF322, SSBP2, TRNT1, GPBP1, APLP2, PTPRA, ADORA2B, LAPTM4B, EPS8L2, FNBP4, GNG4, ZBED11, IKBIP, SLC44A2, LACC1, RALBP1, BOLA1, NIPSNAP1, CDH4, HACD4, RASSF4, PDE4A, ATP2B4, ZNF836, ZNF106, SDHAF3, AKT2, VAMP8, OSR2, GALNT2, PMP22, FBXO21, SLC7A1, MAVS, ZNF451, ZNF706, ASAH2B, ETV5, NFYB, DPF3, IFIT1, POP1, MEGF6, KLRC2, PDE1C, EIF2S3, EBNA1BP2, SLC25A33, PDCL3, OBSL1, MT1E, EIF6, IFI44L, NPPB, ITGBL1, IFT20, ADGRG6, SIDT2, BCAM, ZNF346, ARIH1, CHMP2A, STRN, STARD4, MRPL43, SERPINB8, LUC7L, CTNND1, SUDS3, AVEN, KLHL27, RGS4, U2SURP, COL6A1, TNFRSF6B, MSL3, CARHSP1, MEGF9, FAM114A1, SPDL1, RNF6, MCM5, ADAM12, ATRN, TBX18, GPI, CEP131, MYLIP, WDR76, TMEM185A, FAM111A, SEPTIN6, POLR3C, POGLUT2, CD1D, CACNB3, DERA, CDK6, INO80D, TNKS, ROBO4, KIZ, RAB3B, AASS, FBXL17, MICAL2, CREBL2, ABCA2, MLLT10, COXFA4L3, ZBTB10, CELSR2, RAB13, RBM4, OLR1, UBASH3B, ATF4, RPL37, HERC5, RAB33B, PATJ, TTLL9, SCPEP1, ZC3H6, SELENOM, PPIF, MRAS, PAQR4, SOS2, HNRNPD, ACSL1, ING4, TRIP12, PPP1R12B, ZNF552, DENND2B, HSPB1, GAR1, MBIP, PEX3, GNS, PLXNB2, RNASEL, MAK16, MGARP, PRKCI, EMP2, NRM, GEN1, MVB12A, PCGF2, ITGA8, AKR1A1, PTMS, TRIM59, CALU, LRP10, H2AZ2, PABPC1L, AHR, SMARCA2, HS2ST1, RAVER2, L3MBTL1, LRP11, YIPF5, MAN1C1, PYROXD1, PLK3, SELENOF, PHLDA2, PROS1, SLC7A11, SRFBP1, REL, ABAT, IFI27, C19orf33, RPL28, ZNF148, BRCA2, PSMG1, ME2, ABCB7, SLC35A5, AJUBA, MMP2, PNP, NOP16, EFHD1, CDCA7L, TRDMT1, MBTPS1, TRIO, ZNF785, RCN3, VKORC1, TMED2, IFT81, PDK3, SPINT2, ATP6AP1, IL6, CDC42SE1, LTV1, FASTKD2, FRMD4B, SRXN1, XRCC1, P4HA1, RALGDS, SCRN2, FGFR2, FGFR3, H6PD, NSD3, SMURF2, SYNGR1, XPOT, CNGB1, HLF, CCDC50, PTGR1, BAMBI, AEN, RPA1, SERPINE1, TRMT10C, SRRT, MNS1, CCN5, PLAUR, SETD4, ZNF277, GREM1, ERG28, ZNF621, SGPL1, COQ8A, CYTH2, SYTL4, ITGA2B, OLFML2B, RAB31, CASTOR2, P4HB, TAP1, RPS24, COL4A2, ADSS1, NDRG1, RBBP4, PSMD12, PPP4R2, LYAR, CSAD, CREG1, SRSF2, YIPF4, SPTSSA, MRC2, GTF2H1, PTK7, MIB2, PIK3CB, CBX7, SCARA3, SQSTM1, CMBL, RAB22A, LRPAP1, MAZ, AKIRIN2, IL11RA, REEP6, IREB2, PTPN2, TRMT6, PFAS, SUMF1, NPC2, UBE2H, COG2, NT5DC1, GLIPR1, CAMK2N1, HGH1, E2F8, PSD3, ITGAV, ANKRD10, TXNDC16, RFC5, ELF2, OASL, DTX4, SNX7, ATIC, NCOA4, MAGT1, PLAU, ZNF318, CSTF2T, C1S, UCHL3, HEBP1, SLBP, CABLES2, ALKBH7, CDK14, AK3, HBP1, MIB1, TMEM63A, GANAB, TMED4, ELK4, CTSH, BYSL, LOXL2, AKAP8L, RAD54B, TUBD1, PUS7, TMEM268, NGEF, EMG1, MAP3K20, CADM3, LY75, SPN, ADCY9, PTGER3, COA7, HMGCL, ZBTB21, RAB40B, MED4, RIGI, KCNG1, STK11, KIAA0232, MKLN1, TEF, KMT5C, COQ8B, KDM4B, IL1B, EBF4, RBM47, WEE1, THYN1, APOLD1, PPARA, CALML4, ZNRF3, ABI2, CA9, CEP70, MVP, PXYLP1, NIPSNAP3A, SH3RF2, ARB2A, CCDC28A, NOP56, NFKB2, CPT1C, NAP1L1, CHI3L1, CYCS, PRMT3, TMOD2, MTRR, UTP20, INSIG1, AP2M1, SNX13, HOXB9, MPHOSPH9, DCAF17, SDC2, DPYSL3, C4orf46, DPYSL2, PUS7L, MAGEH1, ACYP1, ZDHHC20, STC2, TOP6BL, PTPRO, SWAP70, PXMP2, GUSB, MT-CO3, KRT34, MGLL, HSPG2, AGPAT5, OTUD6B, FAM20C, GOLGA7, WTAP, FKBP9, SLC38A1, MRPS21, CUX1, CNOT6L, MMUT, CAPRIN1, PGM2L1, GABARAP, KDELR3, METTL21A, ITFG1, BBS2, HNMT, RARRES1, SENP6, CDIPT, PDZD8, OPTN, DNAJC11, ID2, NCAPD3, KDM5B, INTS7, GTPBP4, MAP2K5, DTD2, APLP1, PALM, CLSTN1, NLN, CASP1, TAPBP, SERPINB3, TMEM158, HDGFL2, PSTK, VTN, RND3, SMCO4, RBL2, ATRX, PDIA2, C12orf76, GPC6, PPP1CB, SPIDR, SYNGR3, ATF2, KANK2, CDS2, MAP3K2, BKGD, EFNA5, DDHD1, NRTN, EXOSC6, PCM1, GLRB, ZNF594, HLA-G, SCML1, CCDC63, CCDC77, ATG10, CNPY4, LAMB2, RAD1, KLF9, TOP2A, CNFN, COL12A1, PRKAG2, CFB, POLR1D, GCNT2, NNMT, CDKN2C, ISG15, TBC1D17, CASP7, FBXO11, NEDD9, IFI6, TSPAN31, SRSF11, SHISA2, TMEM200B, PVR, SCNN1A, ZGRF1, SLC39A9, IL27RA, IRX2, MOCOS, HBS1L, NFATC4, CXCL1, DECR1, OGT, UGCG, MNT, EPOR, ZNF33A, IL11, ALPK2, TMX4, RNF19A, SOCS3, TMEM134, OSBPL1A, KLF3, MTMR3, ARGLU1, PIGW, LRP8, ZBTB38, ZNF195, SESN2, GKAP1, AMD1, AIMP2, GDF15, CPSF2, NOL9, OS9, PLXND1, EGR1, ANKDD1A, CXCL8, WARS1, CAPS, QPCT, RHNO1, LARS1, INPP4B, FUS, BMP8B, TMOD3, PPIC, GOSR1, IL24, OSBPL3, DPCD, ARL3, EVL, NAA38, KIAA1217, SFXN3, CCS, SPATS2, COL6A2, USP2, CPZ, TAF11, MSI2, RNF168, WDR12, DUSP3, MRPL3, STEAP3, ZKSCAN1, NIPSNAP2, CCNDBP1, CHMP3, SH3BGRL, SIRT4, ITGB1, TBC1D8, ATP11B, PLEKHH2, ZMAT3, MX1, PCYT1A, CTSA, FKBP7, ANAPC7, UAP1, MSLN, S1PR2, IL34, ITGB4, GPATCH4, EIF3L, MMP28, FCGRT, LATS2, PHACTR2, SCAF11, PER2, IRX3, EYA3, DNAH14, KIF5A, TANK, TRAPPC13, ZNF224, CLU, AIFM2, XPO4, CPSF6, CYB5A, ARHGAP5, USP33, ODC1, MND1, SLC1A4, SRM, IRX1, GNG7, BACE2, CD99, PRRT2, TGOLN2, PSPC1, NDRG4, ANAPC16, MTURN, GLMP, SLC7A6, UNC119B, HIP1, PLOD1, SLC46A1, TM7SF2, KYAT3, TMEM33, KRT80, TCF3, PJA2, PUS1, GFPT2, NBAS, TFRC, GDAP1, CUL4B, GOLIM4, EFEMP1, WHR1, SLC25A32, UGGT1, RPF2, LRRC23, HLA-F, NAV3, CDKN2D, RMI2, BEND3, BAIAP2, SORD, PNPLA2, GPCPD1, TMEM97, ADAMTS6, ALDOA, FRMD4A, S100A13, YARS1, RIT1, C11orf68, LPCAT2, GAB1, TNFAIP6, CFDP1, INSR, NSUN2, BGN, ITGA2, WFDC2, NXT2, CTDSPL, CCHCR1, MOSPD3, SFPQ, UFC1, ROM1, BACE1, MUC1, SENP2, CDC20, LRP4, CCNE2, DHPS, SEMA3B, PPL, PDGFRL, CGA, RALGPS1, CDC42EP3, PTX3, FNIP2, CTSF, PBRM1, HAUS5, NHSL3, ST3GAL4, ASS1, RECK, KLHL28, ALAD, CEP57, ALDH7A1, UCHL1, USP34, CCDC167, MEF2D, CTDSP2, TTLL3, IFNGR1, CD44, PTOV1, GSDMD, ANKRD1, GLT8D2, FERRY3, EGFR, EPHA2, XAF1, TMTC1, NEXN, BDH2, ELOVL6, MRTO4, SUMF2, SNCG, HIPK3, KLRC3, BICC1, ITGB3BP, USP30, TMCC3, TMEM187, PTPRR, LAMB3, DCBLD2, MANEA, PRKCZ, MUC20, RGS7, DOK3, SUCLG2, LPXN, FOXC1, CSTF2, MED14, FBXO2, SLC25A37, PSMD14, SLC22A4, KPNA1, PPHLN1, CAPN2, COL1A1, FOLR1, DUSP4, RPS15A, TNFAIP8, DDI2, PPAN, ZNF516, UTRN, CIRSR, CCDC134, TRIM16, CALR, AFG2B, ENAH, MBTD1, POLH, TWF1, RICTOR, SNAPC3, CDKN1C, HSPA4, FGF1, COL5A1, DNAJA3, LAMP3, SPECC1, EHHADH, CNIH1, PPP1R15A, ADAMTS3, UBA5, MAP2K7, BAIAP2L1, AFF4, ST6GALNAC2, GJA1, METTL9, PLA2G12A, SPIN4, UPP1, GNL1, MECP2, EMP1, HTRA1, FBXO5, JUN, SH3GLB1, POLR2K, RNASEH2A, COX5B, DHFR, MCC, REEP1, SRGAP1, IGFBP3, ZMYM6, MARCKS, POLR1G, ATR, L2HGDH, YBX3, RAN, SMAD4, GADD45A, GPRC5A, MPRIP, SDF4, MTA1, NTN4, ZC3H4, SPAG16, WDR27, RHOBTB1, NDUFA2, GINM1, ZBTB46, GLCE, PHF20, DHX40, SENP7, SLC9D1, GNA13, FADS2, CD14, COL13A1, CHP1, IRF9, DSG2, IFRD2, TWIST1, IFNAR2, FTO, LARP4, KBTBD3, PRDM2, CHAC2, IL1A, NSMCE1, HSPA2, RLIG1, RAC3, DDX54, SAV1, GSN, RNF5, CD59, SP1, RAB11A, ZNF326, DCAF10, MICALL1, RSBN1, TMPRSS3, PLEKHA7, CTH, ZYG11B, IMMP1L, ENC1, TRIQK, ADD3, CERT1, NUDT1, MATR3, SEPTIN8, PCNX1, PCLAF, AXIN2, TRIP11, SH3BP2, RBMS2, TIMM23, IRAK2, SERPINB7, ARRB2, MCM4, ZNF524, LUC7L3, ANKRD12, SLC35G2, ABLIM1, MBOAT2, KPNA3, CCNJ, GPX4, CMC4, LOX, UBXN6, PSMC2, PES1, MAGOHB, CD24, MAG, DIO2, NAT14, GTF2I, TRAPPC2L, TM6SF1, SMAD2, RNF141, STARD10, HDAC9, USP28, MEGF8, FAM216A, NAV2, EFHC1, MXD3, DCP2, VWA5A, SUSD6, PALM2AKAP2, TXNL4B, HSD17B8, USP37, ECM1, GLIPR2, STAU1, ANKRA2, GCFC2, BBC3, HEXA, MAN2B2, CD109, CCNG1, MAP3K1, NOL11, SEZ6L2, WDR4, HOOK2, RIMS3, TNFAIP2, SOX7, MATCAP2, SLC39A10, AQP3, PNPT1, PCDHB2, YWHAE, GP1BB, TGFA, PLCE1, TTLL1, SERPINB4, ASF1B, NUDT6, PRP4K, SUPV3L1, PIAS4, MAN2B1, UBE2D1, G0S2, ALDH1L2, MAP1B, MARK4, AKT3, SPATA13, ERMP1, EIF2AK4, NABP1, SMOX, TAF9B, CSF2, LMBRD1, BDKRB2, ALDH6A1, PBDC1, TNFRSF12A, CCDC80, DIPK1B, DDAH2, CEP68, HOOK3, ST13, TCF15, GNAQ, DLX2, USP47, CBFA2T2, MACROH2A1, DYRK2, NME1, SUN2, ARL6IP5, DTL, NARF, SLC18A2, PCGF5, SLC25A13, CNPY3, CEP152, SEC23IP, ARHGDIB, PSG6, SERPINB2, SCARB2, F2R, CARD10, HBEGF, CXADR, IL10RB, SMC5, DOCK9, FBXO24, HECA, TGFB2, FSCN1, PRR16, ATXN3, DCLK1, TXNIP, ESM1, PPFIA4, APOBEC3G, SMC2, NDFIP2, ZNF776, MAP4K5, FBLN7, SERGEF, SLC39A1, DAB2, DIS3L, SAMHD1, RASGRP2, MCL1, JAZF1, VPS41, SOCS2, HMGN3, CYB5D1, ZNF84, EVA1A, ARG2, PUM3, CDH1, ACADS, ERCC4, PKP2, LTBP4, FBN2, MGME1, ASNS, DNAJB6, RGMB, ZXDC, ODAD4, NUCKS1, GAL, GET1, GPR155, BPTF, FUNDC2, DUT, PCK2, IL32, MARCHF6, DARS2, LPL, HMGA1, SNRPA, TMUB2, UBE2E3, GRPEL1, LIG4, ZFR, TTLL5, DLX1, NCAPD2, STC1, SMDT1, METTL1, ZFP90, CDK2, FRG1, WDR48, HOPX, AAMDC, MGST1, CRYZL1, NQO1, NARS1, PTP4A1, AKR7A3, UCN2, SGSM2, MYRF, FBXL7, FAXDC2, PLD1, ELMOD2, FARSB, FZD7, FAM117A, IDS, F11R, ZFYVE19, OBP2B, MBNL2, OAS1, CSRP2, TM4SF1, EZH2, WDR74, ZNF483, IRF6, CNOT8, HLA-DMA, CSNK2A2, EIF3F, ARNT, XRN1, FBLN2, PRMT6, CLN6, SLC46A3, ELF3, PRCP, CEP97, ZNF83, TM2D1, MXRA7, SNF8, GSTZ1, ARMC9, RAB27A, CHMP5, PDE4D, DNAJC4, SERPINB1, ZBTB20, SCD5, GNPTAB, BMP1, ADGRL1, PTPN6, EIF5, CDT1, ETS2, ITM2C, NFKBIZ, SAMD9L
